Source: Rummagene, which extracts columns of genes from supplementary tables. Genes are given as human symbols even where the study used another organism, and not in the table's order.

Genes (161): LIF PFKFB3 IKZF1 HOXA13 AXIN1 ACSBG1 PIK3CG TYK2 EGR2 CD28 C5AR1 STAT1 RPL11 PIM1 KCNK10 DOCK9 IL12A HOXA4 ALK RPL3 C3 IDE CD40 SERTAD2 CXCR4 ZNF438 PDE4B CNOT10 TNFAIP3 RARA GRB2 MARCHF1 PLCG1 UCHL1 PDE3B BCLAF1 ATXN1 BMAL1 BCL10 CD48 ELMO1 RPL34 ADCY2 HIVEP2 BATF3 COMMD1 CD226 ATP1A1 ADCY3 ARHGAP26 MAD1L1 ZMIZ1 CELF1 RTEL1 ALCAM TBXAS1 HDAC1 MYC GATA3 JARID2 SATB1 RNASEH2B ARHGEF2 NSD1 EXTL2 NLRC5 PPP2CA FAM170A ZNF281 CEBPB RRAGD NPEPPS CAMK2G CD80 CRHR1 SGK1 NOTCH2 CD1E ZNF862 ARHGAP9 RPL5 CD9 PKIA ZBTB38 IFNAR2 EOMES APOE RGS1 BCAR3 RREB1 RELA ACACA KMT2A APLF ZFP36L2 PTGER2 MAPK3 CD200 NFKB1 RAD54B ESRRA MAML2 TRAF6 IL12B IFI30 FADS1 DEAF1 MAF RASAL3 MCM9 DNM2 QRFPR MALT1 SYNJ2 LPIN1 RPL24 MAPK10 IL1B CDC7 RPS6KB1 ETS1 ZNF217 CXXC4 SMO ATF5 TEC DAB2 CAMTA1 ANAPC1 HDAC10 RYBP LGALS1 ARPC3 RAC2 BCL6 MYBL2 MAP3K1 MPHOSPH9 LITAF PLXNC1 MTOR SP110 ANP32B IQGAP1 UBE2L3 PLEC IRF8 ETS2 RCOR1 MAP2K2 GRIK4 RUNX3 ARHGAP18 ZFP36L1 CLMP PRDM16 OLR1 FOS PTPRK RND3 CD86
Column: neurolint-15-00003.nxml--Protein
Caption: As many as 200 single-nucleotide polymorphisms (SNPs) are associated with MS risk (**Table 1**)  The risk allele and its possible role for the 200 autosomal non-MHC genome-wide effects. This list shows the 200 SNP regions and the possible roles of probable genes associated with MS risks, as identified by SNP analyses [50,51,52,53]RTEL1FAM170ARPL3HDAC10MTORPPP2CAARHGAP26ZNF862AXIN1EOMESNOTCH2RELATNFAIP3ARHGAP9ATXN1MYCLGALS1PTPRKRARARND3CD48IL12AHOXA13PIM1C3ZNF438IDECOMMD1ZMIZ1RGS1TRAF6GATA3BCAR3ATF5SYNJ2CD9RPS6KB1ZNF217CELF1LITAFALCAMCD1ESGK1CD86CD226IL12BBCL6MAPK10CXXC4ETS2CAMTA1ARPC3MAPK3PLECETS1RPL24MAML2SMOACACAIFI30MYBL2LIFBCLAF1FADS1MALT1RAC2CEBPBCD40PLCG1IQGAP1NFKB1MAFKMT2ACLMPPRDM16RUNX3STAT1ZBTB38TECHIVEP2CRHR1APOEMAP3K1ANP32BMPHOSPH9OLR1NLRC5BATF3RNASEH2BUBE2L3IFNAR2CD80SATB1RYBPGRB2RPL34EAA1CXCR4IKAROSTBXAS1ATP1A1MDS1 And EVI1 Complex LocusMAD1HOXA4NPEPPSC5AR1ADCY3BCL10ESRRAPFKFB3EXTL2DAB2RPL5PTGER2LPIN1CNOT10CDC7RCOR1RREB1ZFP36L1ZFP36L2TYK2CD28APLFMAP2K2UCHL1SERTAD2ALKQRFPRCAMK2GPKIADNM2ADCY2FOSDEAF1SP110IRF8MAD1L1IL1BRASAL3ZNF281ELMO1PLXNC1EGR2ARNTLACSBG1NSD1RPL11PDE4BRRAGDMARCH1PIK3CGARHGEF2HDAC1ANAPC1CD200MCM9ARHGAP18JARID2IKZF1RAD54BPDE3BDOCK9KCNK10

Paper: PMC9844300
